Paper: PMC9588345
Gene lists read by software from the paper's tables and supplementary files (Rummagene). Names were converted to human gene symbols, whatever the organism studied; row order is not kept.

Column: ECAM2022-2481654.nxml--Human_liver_CYP450_enzyme
Caption: CYP450 enzymes, CYP450 isoenzyme probe substrates, and metabolites of probe substrates are shown in **Table 2**  Substrates and metabolites of CYP450 enzymesCYP1A2CYP2C19CYP3A4CYP2E1CYP2C9
Genes (5): CYP1A2 CYP2C19 CYP2C9 CYP2E1 CYP3A4
